Source: Rummagene, which extracts columns of genes from supplementary tables. Genes are given as human symbols even where the study used another organism, and not in the table's order.

Genes (6): FTH1, HBB, HSPB1, THBS1, TUBA4A, UCP2
Column: IJC-142-1490-s008.docx-0-Gene; IJC-142-1490-s008.docx-0-Ensembl_ID
Caption: Supporting Information Table 2  Click here for additional data file

Genes (7): CDC42EP3, CEACAM6, GPRIN3, ITGA6, MT-ATP6, NPY, NRP1
Column: IJC-142-1490-s008.docx-1-Gene
Caption: Supporting Information Table 2  Click here for additional data file

Genes (6): CDC42EP3, CEACAM6, GPRIN3, ITGA6, NPY, NRP1
Column: IJC-142-1490-s008.docx-1-Ensembl_ID
Caption: Supporting Information Table 2  Click here for additional data file

Paper: PMC5849425
